Source: Rummagene, which extracts columns of genes from supplementary tables. Genes are given as human symbols even where the study used another organism, and not in the table's order.

Genes (53): ACVR1 APC ARID4B BCAR3 BMP2 BMPR1A BMPR2 CDH1 CDK9 CDKN1C CTNNB1 ENG FKBP1A FNTA FURIN HDAC1 HIPK2 ID1 ID2 ID3 IFNGR2 JUNB KLF10 LEFTY2 LTBP2 MAP3K7 NCOR2 NOG PMEPA1 PPM1A PPP1CA PPP1R15A RAB31 RHOA SERPINE1 SKI SKIL SLC20A1 SMAD1 SMAD3 SMAD6 SMAD7 SMURF1 SMURF2 SPTBN1 TGFB1 TGIF1 THBS1 TJP1 TRIM33 UBE2D3 WWTR1 XIAP
Column: 12953_2022_192_MOESM1_ESM.docx-0-TGFBR1
Caption: a total of 54 TGF-β pathway-related genes were retained for further analysis (Supplementary Table S**1**)  Additional file 1: Supplementary Table S1. A list of 54 TGF-β pathway-related genes

Paper: PMC9215003
